Paper: PMC10092806
Gene lists read by software from the paper's tables and supplementary files (Rummagene). Names were converted to human gene symbols, whatever the organism studied; row order is not kept.

Column: JBMR-38-229-s002.xlsx-HBM_Classification_extended-Gene
Caption: cause dysosteosclerosis (OMIM 224300)( 45 ) and recessive osteopetrosis, Ikegawa type (OMIM n.a.) (Table **S1**)  Table S1 Extended High Bone Mass classification. Excel file containing an extended version of Table 1 with classification of high bone mass groups. A “Read Me” tab is provided with header descriptions and abbreviations  Click here for additional data file
Genes (50): AMER1, ANKH, ANO5, CA2, CLCN7, COL1A1, COX4I2, CSF1R, CTNNB1, CTSK, DHCR24, DLX3, DVL1, FAM20C, FERMT3, GJA1, HPGD, IKBKG, KRAS, LEMD3, LRP4, LRP5, LRP6, LRRK1, MAP2K1, OSTM1, PLEKHM1, POLR3B, POLR3GL, PTDSS1, PTH1R, SFRP4, SLC29A3, SLC39A14, SLC4A2, SLCO2A1, SMAD3, SMAD9, SNX10, SOST, SP7, SQSTM1, TBXAS1, TCIRG1, TGFB1, TMEM53, TNFRSF11A, TNFRSF11B, TNFSF11, VCP
